Paper: PMC9735992
Source: Rummagene, which extracts columns of genes from supplementary tables. Genes are given as human symbols even where the study used another organism, and not in the table's order.

Column: cancers-14-05831.nxml--DUBs
Caption: (Table 1). In addition, we document the potential of pharmacological interventions that target DUBs (**Table 2**)  Compounds that suppress GC by modulating DUBsUSP2USP7USP14USP28UCHL1BAP1
Genes (35): COPS5, USP29, USP21, USP15, USP42, USP9X, USP44, USP36, USP11, USP39, USP13, USP1, CYLD, BRCC3, USP20, USP2, UCHL5, UCHL3, USP14, OTUB2, USP47, UCHL1, USP33, USP10, BAP1, USP49, TNFAIP3, USP22, USP3, OTUB1, USP7, USP32, USP37, USP28, PSMD14

Column: cancers-14-05831.nxml--Affected_DUB
Caption: (Table 1). In addition, we document the potential of pharmacological interventions that target DUBs (**Table 2**)  Compounds that suppress GC by modulating DUBsUSP2USP7USP14USP28UCHL1BAP1
Genes (6): UCHL1, USP14, USP28, BAP1, USP2, USP7
